Paper: PMC11661507
Gene lists read by software from the paper's tables and supplementary files (Rummagene). Names were converted to human gene symbols, whatever the organism studied; row order is not kept.

Column: IJC-156-817-s001.xlsx-supplementary_Table_2-Supplementary_Table_2_The_list_of_targeted_genes
Genes (989): ABCA13 ABCB1 ABCC1 ABCC11 ABCC2 ABCG2 ABL1 ABL2 ABRAXAS1 ACACA ACIN1 ACTB ACTG1 ACTG2 ACVR1B ACVR2A ACVRL1 ADAM29 ADAMTS5 ADCY1 ADGRA2 ADGRL2 AFF1 AFF2 AFF3 AGO3 AHNAK AKAP9 AKT1 AKT2 AKT3 ALB ALK AMER1 AMOT ANGPT1 ANK3 ANKRD11 ANKRD30A ANKRD30B APC APEX1 AR ARAF ARAP3 ARFGEF2 ARHGAP29 ARID1A ARID1B ARID2 ARID4B ARID5B ARNT ASCL4 ASH1L ASMTL ASPM ASTN1 ASXL1 ASXL2 ATIC ATM ATP11B ATP12A ATP1A1 ATP2B3 ATR ATRX AURKA AURKB AXIN1 AXIN2 AXL B2M BAP1 BARD1 BAZ2B BBC3 BBS9 BCAS1 BCL10 BCL11A BCL11B BCL2 BCL2A1 BCL2L1 BCL2L11 BCL3 BCL6 BCL9 BCOR BCORL1 BCR BIRC3 BLM BMPR1A BMPR2 BNC2 BPTF BRAF BRCA1 BRCA2 BRD2 BRD3 BRD4 BRINP3 BRIP1 BRSK1 BTK BTLA C1QA C1S C3orf70 C8orf34 CACNA1E CADM2 CALR CAMTA1 CARD11 CASP1 CASP8 CASQ2 CBFB CBL CBLB CBR1 CBR3 CCNA1 CCNB3 CCND1 CCND2 CCND3 CCNE1 CCT3 CCT5 CCT6B CD22 CD274 CD33 CD5L CD74 CDA CDC73 CDH1 CDH11 CDH18 CDH23 CDK12 CDK13 CDK4 CDK6 CDK8 CDKN1A CDKN1B CDKN2A CDKN2B CDKN2C CEBPA CHD1 CHD1L CHD4 CHD6 CHD8 CHD9 CHEK1 CHEK2 CHFR CHI3L1 CHN1 CIC CIITA CILK1 CLDN18 CLP1 CLSPN CLTC CNOT3 CNOT4 CNTN1 CNTN5 CNTNAP1 CNTNAP5 COL1A1 COL26A1 COL2A1 COL5A1 COL5A2 COL5A3 COPS2 CPS1 CREBBP CRKL CRLF2 CRNKL1 CRTC1 CSF1 CSF1R CSF3R CSMD1 CSMD3 CSNK1A1 CSNK1G3 CTCF CTLA4 CTNNA1 CTNNA2 CTNNB1 CTNND1 CUL3 CUX1 CXCR4 CYBA CYLD CYP19A1 CYP1A1 CYP1B1 CYP2A13 CYP2C8 CYP2D6 CYP3A4 CYP3A5 DAXX DCC DDR1 DDR2 DDX3X DDX5 DEK DHX35 DHX9 DIAPH1 DICER1 DIS3L2 DLC1 DMD DNAH6 DNAJB1 DNM2 DNMT1 DNMT3A DNMT3B DOCK2 DOCK7 DOT1L DPYD DRGX DTX1 DUSP22 DYSF E2F3 EBF1 EEF1A1 EGFR EGR3 EIF1AX EIF2AK3 EIF3A EIF4A2 EIF4G3 ELAC2 ELF1 ELF3 ELMO1 ELN ELOC EME2 EML4 EMSY EP300 EPAS1 EPC1 EPCAM EPHA1 EPHA2 EPHA3 EPHA4 EPHA5 EPHA7 EPHB1 EPHB2 EPHB4 EPHB6 EPOR EPPK1 EPS15 ERBB2 ERBB3 ERBB4 ERBIN ERCC1 ERCC2 ERCC3 ERCC4 ERCC5 ERG ERRFI1 ESR1 ESR2 ETS1 ETV1 ETV5 ETV6 EWSR1 EXT1 EXT2 EZH2 EZR F8 FAM135B FANCA FANCC FANCD2 FANCE FANCF FANCG FANCL FANCM FAP FAS FASLG FAT1 FAT2 FAT3 FAT4 FBXW7 FCGR1A FCGR2A FCGR2B FCGR3A FCRL4 FGF10 FGF12 FGF14 FGF19 FGF23 FGF3 FGF4 FGF6 FGFR1 FGFR2 FGFR3 FGFR4 FH FLCN FLG FLI1 FLNC FLT1 FLT3 FLT4 FMN2 FN1 FNDC4 FOXA1 FOXA2 FOXL2 FOXO1 FOXO3 FOXP1 FOXQ1 FRMPD4 FUBP1 FUS FXR1 FYN FZD1 G3BP1 G3BP2 GAB2 GABRA6 GALNT12 GATA1 GATA2 GATA3 GFRAL GIGYF1 GKN2 GLB1L3 GLI1 GLI2 GLI3 GMPS GNA11 GNA13 GNAQ GNAS GNG2 GPC3 GPS2 GPX1 GRB7 GRIN2A GRM3 GSTM5 GSTP1 GUSB H1-2 H1-3 H1-4 H2AC11 H2AC16 H2AC17 H2AC6 H2BC11 H2BC12 H2BC17 H2BC5 H3-3A H3-3B H3-5 H3C10 H3C11 H3C2 H3C3 H3C4 H3C7 H3C8 H4C9 HCLS1 HCN1 HDAC1 HDAC4 HDAC9 HECW1 HEY1 HGF HLA-A HLA-B HLA-C HMCN1 HNF1A HNF1B HNRNPDL HOXA11 HOXA13 HOXA3 HOXA9 HOXB13 HOXC13 HOXD11 HOXD13 HRAS HSD3B1 HSP90AA1 HSP90AB1 HSPA8 HSPD1 HSPH1 ICOSLG ID3 IDH1 IDH2 IFITM3 IFNG IFNGR1 IGF1 IGF1R IGF2 IGF2R IGLL5 IKBKE IKZF1 IKZF2 IKZF3 IL1RAPL1 IL21R IL6 IL6ST IL7R IMPG1 ING1 INHBA INPP4A INPP4B INPPL1 INSR IRF2 IRF4 IRF6 IRS1 IRS2 ITGB3 ITK ITSN1 JAK1 JAK2 JAK3 JARID2 JUN KALRN KAT6A KAT6B KCNJ5 KCNQ2 KDM2B KDM5A KDM5C KDM6A KDR KEAP1 KEL KIF5B KIT KLF4 KLHL6 KLK1 KMT2A KMT2B KMT2C KMT2D KNSTRN KRAS KRTAP5-5 L3MBTL1 LAMA2 LATS1 LATS2 LCP1 LEF1 LGALS8 LIFR LPP LRP1B LRP2 LRP4 LRP5 LRP6 LRRC7 LRRK2 LRTM3 LSMEM1 LYN LZTS1 MACF1 MAD1L1 MAF MAGI2 MAML2 MAML3 MAP2K1 MAP2K2 MAP2K4 MAP3K1 MAP3K13 MAPK1 MAPK3 MAX MCC MCL1 MCM3 MDC1 MDM2 MDM4 MECOM MED12 MEF2B MEF2C MEN1 MET MGA MIB1 MIOS MITF MLH1 MLH3 MLLT3 MMP11 MMP2 MN1 MNDA MNX1 MPL MRE11 MRTFA MS4A1 MSH2 MSH3 MSH4 MSH6 MSN MSR1 MST1R MTHFR MTOR MTRR MUC5B MUTYH MYC MYCL MYCN MYD88 MYH11 MYH14 MYH9 MYO3A MYOD1 NAP1L1 NAV3 NBN NCAM2 NCF2 NCF4 NCK1 NCOA3 NCOA4 NCOR1 NCOR2 NCSTN NDUFA13 NF1 NF2 NFATC4 NFE2L2 NFE2L3 NFKBIA NKX2-1 NLRC3 NOD1 NOS3 NOTCH1 NOTCH2 NOTCH3 NOTCH4 NPM1 NQO1 NR1I2 NR2F2 NR4A2 NRAS NRG1 NRP2 NRXN1 NSD1 NSD2 NSD3 NTHL1 NTM NTRK1 NTRK2 NTRK3 NUMA1 NUP107 NUP210 NUP93 NUP98 NUTM1 OBSCN OMD OPCML OR11G2 OR2T4 OR4A15 OR4C6 OR5L2 OR6F1 P2RY8 PABPC1 PABPC3 PAG1 PAK1 PAK3 PALB2 PARP1 PASK PAX3 PAX5 PAX7 PBRM1 PC PCDH18 PCK1 PCSK6 PCSK7 PDCD1 PDCD11 PDCD1LG2 PDE4DIP PDGFB PDGFRA PDGFRB PDILT PDK1 PER1 PGR PHF1 PHF6 PIK3C2A PIK3C2B PIK3C2G PIK3C3 PIK3CA PIK3CB PIK3CG PIK3R1 PIK3R2 PIM1 PKD1L2 PKHD1 PLAG1 PLCB1 PLCG1 PLCG2 PLK1 PLXNA1 PLXNB2 PMS1 PMS2 PNRC1 POLD1 POLE POLQ POM121 POM121L12 POT1 POU2AF1 PPP1R17 PPP2R1A PPP6C PRDM1 PRDM16 PREX2 PRF1 PRKAA1 PRKAR1A PRKCB PRKCI PRKDC PRKN PRRX1 PRX PSG2 PSIP1 PSMB1 PSMB5 PTCH1 PTCH2 PTEN PTGS1 PTGS2 PTPN11 PTPN13 PTPN2 PTPRB PTPRD PTPRK PTPRO PTPRS PTPRT PTPRU RAB35 RAC1 RAC2 RAD21 RAD50 RAD51 RAD51B RAD51C RAD51D RAD52 RAD54B RAD54L RAF1 RANBP2 RARA RASA1 RASGRP1 RB1 RBL1 RBM10 RECQL RECQL4 REL RELN RET RFC1 RGS3 RHEB RHOA RHOH RHOT1 RICTOR RINT1 RIT1 RNASEL RNF43 ROBO1 ROBO2 ROBO3 ROCK1 ROS1 RPGR RPS6KB1 RPS6KB2 RPTOR RSPO2 RSPO3 RUNX1 RUNX1T1 RUNX2 RXRA RYR1 RYR2 SBDS SCUBE2 SDC4 SDHA SDHAF2 SDHB SDHC SDHD SEC31A SEMA3A SEMA3E SEMA6A SERPINA7 SERPINB3 SERPINB4 SETBP1 SETD2 SETDB1 SF1 SF3A1 SF3B1 SFPQ SGCZ SGK1 SH2B3 SH2D1A SH3PXD2A SIN3A SLC16A1 SLC1A2 SLC22A16 SLC22A2 SLC22A3 SLC34A2 SLC67A1 SLCO1B3 SLIT1 SLIT2 SLX4 SMAD2 SMAD3 SMAD4 SMARCA4 SMARCB1 SMARCD1 SMARCE1 SMC1A SMC1B SMO SNCAIP SNTG1 SNX29 SOCS1 SOD2 SOS1 SOX10 SOX17 SOX2 SOX9 SPEN SPOP SPRR3 SPSB4 SPTA1 SRC SRD5A2 SRGAP1 SRGAP3 SRSF2 SRSF7 STAG1 STAG2 STAT1 STAT3 STK11 SUCLG1 SUCLG2 SUFU SULT1A1 SUZ12 SVEP1 SYK SYNCRIP SYNE1 TAF1 TAF15 TAF1L TAL1 TBX15 TBX22 TBX3 TCF12 TCF3 TCF4 TCF7L2 TCL1A TEC TENM3 TENT5C TERT TET1 TET2 TFDP1 TFDP2 TFE3 TGFBR1 TGFBR2 THBS2 TLE1 TLR4 TLX3 TMEM127 TMEM132D TMPRSS2 TNFAIP3 TNFRSF14 TNFSF11 TNN TOP1 TOP2A TP53 TP53BP1 TP63 TP73 TPM3 TPR TRAF2 TRAF7 TRIM24 TRIM58 TRIO TRPC5 TRRAP TSC1 TSC2 TSHR TSHZ2 TSHZ3 TTF1 TUBA3C TUBB3 TUSC3 TXNIP TYMS TYR U2AF1 UBE2D2 UBR5 UGT1A1 UMPS UPF3B USH2A USP6 USP8 VEGFA VEZF1 VHL VIM VTCN1 WASF3 WDR90 WDTC1 WIPF1 WNK1 WNT5A WRN WSCD2 WT1 XIAP XPC XPO1 XRCC1 XRCC2 XRCC3 YAP1 ZC3H11A ZFHX3 ZFP36L1 ZFPM2 ZIC3 ZMAT3 ZNF217 ZNF384 ZNF521 ZNF638 ZNF750 ZNF804B
